Paper: PMC2672114
Source: Rummagene, which extracts columns of genes from supplementary tables. Genes are given as human symbols even where the study used another organism, and not in the table's order.

Column: v1.xml-Table_2-Unnamed_1
Genes (8): HES1, MT-CO1, RSPH1, SOD1, HAP1, SOD2, OGG1, NDEL1
